Source: Rummagene, which extracts columns of genes from supplementary tables. Genes are given as human symbols even where the study used another organism, and not in the table's order.

Genes (86): A1BG, A1CF, ADM, AGRN, ALCAM, ALKBH3, AMIGO2, APOA1, APOM, ASB9, ATF6B, AXL, BTNL9, CA11, CCDC134, CD27, CD36, CDH5, CFHR5, CLSTN2, CNTN2, CNTN4, COMMD1, COMP, CUZD1, DEFB135, DLL4, DSG2, EDIL3, ENO2, ERAP1, F8, FCGR3B, FETUB, GALNT16, GCK, GFRAL, GSS, GSTM1, GSTM3, HNRNPM, HPGD, HRG, IDUA, IGSF8, IL19, IL1R1, IL22RA2, IMPDH1, JAG1, KERA, KIAA1549L, KIR2DS4, KIRREL2, KL, KPNA6, LILRB1, LRRC32, LRRTM2, MAGI2, MAP2K4, MEMO1, MINPP1, NAALAD2, NAGK, NOTCH1, NOTCH2, PEAR1, PLXND1, PNPLA2, PREP, PTPRJ, RRM1, SEC13, SERPINA7, SLPI, SMIM13, SMIM9, SRSF6, STAMBP, STC1, TEK, TIE1, TLL1, TMEM70, UGP2
Column: tvst-14-12-2_s002.xlsx-Table_S12-Table_S12_Results_of_plasma_proteins_with_RVAO_using_MVMR

Genes (86): A1BG, A1CF, ADM, AGRN, ALCAM, ALKBH3, AMIGO2, APOA1, APOA4, APOM, ASB9, ATF6B, BTNL9, CA11, CCDC134, CD27, CD36, CDH5, CFHR5, CLSTN2, CNTN2, CNTN4, COMMD1, COMP, CUZD1, DEFB135, DLL4, DSG2, EDIL3, ENO2, ERAP1, F8, FETUB, GCK, GFRAL, GSS, GSTM1, GSTM3, HNRNPM, HPGD, HRG, IDUA, IGSF8, IL18BP, IL19, IL1R1, IL22RA2, IMPDH1, JAG1, KERA, KIAA1549L, KIR2DS4, KIRREL2, KL, KPNA6, LILRB1, LRRC32, LRRTM2, MAGI2, MAP2K4, MEMO1, MINPP1, NAALAD2, NAGK, NOTCH1, NOTCH2, PEAR1, PLAUR, PLXND1, PNPLA2, PREP, PTPRJ, RRM1, SEC13, SEMA6B, SERPINA7, SLPI, SMIM13, SMIM9, STAMBP, STC1, TEK, TIE1, TLL1, TMEM70, UGP2
Column: tvst-14-12-2_s002.xlsx-Table_S13-Table_S13_Results_of_plasma_proteins_with_RVAO_using_MVMR_reserve

Paper: PMC12697714
